Source: Rummagene, which extracts columns of genes from supplementary tables. Genes are given as human symbols even where the study used another organism, and not in the table's order.

Genes (11): F11 F10 F3 F8 F12 F7 F9 F2 MAMLD1 F5 ATP5PF
Column: pone.0180772.s002.doc-1-1
Caption: with their lipoprotein profiles. As shown in Fig 3 and Raw Data A-B in **S2 File**  Raw data.(DOC)  Click here for additional data file

Paper: PMC5540280
